Paper: PMC10149827
Source: Rummagene, which extracts columns of genes from supplementary tables. Genes are given as human symbols even where the study used another organism, and not in the table's order.

Column: Table_1.XLSX-Sheet1-Unnamed_2
Caption: Type II IFN response. The gene sets representing these immune signatures are listed in **Supplementary material S1**  Click here for additional data file
Genes (5): GZMK, DUSP4, IFNG, PDCD1, GZMA

Column: Table_1.XLSX-Sheet1-Unnamed_5
Caption: Type II IFN response. The gene sets representing these immune signatures are listed in **Supplementary material S1**  Click here for additional data file
Genes (6): TIGIT, LAYN, LAG3, CXCL13, PDCD1, HAVCR2

Column: Table_1.XLSX-Sheet1-Unnamed_8
Caption: Type II IFN response. The gene sets representing these immune signatures are listed in **Supplementary material S1**  Click here for additional data file
Genes (8): LTA, CTLA4, TBX21, CSF2, CD38, STAT4, IL12RB2, IFNG

Column: Table_1.XLSX-Sheet1-Unnamed_9
Caption: Type II IFN response. The gene sets representing these immune signatures are listed in **Supplementary material S1**  Click here for additional data file
Genes (6): SMAD2, IL26, CXCR6, PMCH, GATA3, LAIR2

Column: Table_1.XLSX-Sheet1-Unnamed_11
Caption: Type II IFN response. The gene sets representing these immune signatures are listed in **Supplementary material S1**  Click here for additional data file
Genes (10): MX1, DDX4, IFIT2, ISG20, RSAD2, IFIT1, IFIT3, IRF7, MX2, TNFSF10

Column: Table_1.XLSX-Sheet1-Unnamed_16
Caption: Type II IFN response. The gene sets representing these immune signatures are listed in **Supplementary material S1**  Click here for additional data file
Genes (10): CD79B, FCRL1, FCRL3, CD79A, BTLA, HVCN1, RALGPS2, BACH2, BANK1, BLK

Column: Table_1.XLSX-Sheet1-Unnamed_17
Caption: Type II IFN response. The gene sets representing these immune signatures are listed in **Supplementary material S1**  Click here for additional data file
Genes (6): FOXP3, GPR15, CTLA4, IL32, IL5, IL4

Column: Table_1.XLSX-Sheet1-Unnamed_18
Caption: Type II IFN response. The gene sets representing these immune signatures are listed in **Supplementary material S1**  Click here for additional data file
Genes (9): CLEC5A, GPNMB, HS3ST2, LGMN, MMP9, CD68, CYBB, FUCA1, TM4SF19

Column: Table_1.XLSX-Sheet1-Unnamed_25
Caption: Type II IFN response. The gene sets representing these immune signatures are listed in **Supplementary material S1**  Click here for additional data file
Genes (34): ZBTB46, IL5, IL17C, RARA, PRDM16, IKZF1, AP3B1, CEBPE, GATA1, SP3, CSF2, LBR, CITED2, RBP1, CEACAM1, JAGN1, TESC, ZFPM1, TRIB1, INPP5D, RUNX1, HAX1, EVI2B, L3MBTL3, GATA2, CEBPA, DHRS7B, KDM1A, CBFA2T3, CUL4A, IL25, CSF3, HCLS1, NKAP

Column: Table_1.XLSX-Sheet1-Unnamed_29
Caption: Type II IFN response. The gene sets representing these immune signatures are listed in **Supplementary material S1**  Click here for additional data file
Genes (6): IL6, TGFB1, IL1B, IFNG, TGFB3, TNF

Column: Table_1.XLSX-Sheet8-Growth_factor
Caption: Type II IFN response. The gene sets representing these immune signatures are listed in **Supplementary material S1**  Click here for additional data file
Genes (8): GDF15, FST, MSTN, TGFB1, BMP1, BMP4, BMP2, INHBA

Column: Table_1.XLSX-Sheet8-Muscle_protein_turnover
Caption: Type II IFN response. The gene sets representing these immune signatures are listed in **Supplementary material S1**  Click here for additional data file
Genes (5): TNNT3, TNNT2, CARNS1, TNNT1, CNDP1

Column: Table_1.XLSX-Sheet8-Inflammation_mediated__pathways_redox_related_factors
Caption: Type II IFN response. The gene sets representing these immune signatures are listed in **Supplementary material S1**  Click here for additional data file
Genes (6): IL1A, OLR1, IL1B, BCHE, TNF, IL6

Column: Table_1.XLSX-Sheet5-SLURP1_correlated_genes
Caption: Type II IFN response. The gene sets representing these immune signatures are listed in **Supplementary material S1**  Click here for additional data file
Genes (45): PGLYRP3, LY6G6C, GPR87, LCE5A, GGT6, IL36RN, NLRP10, GJB3, AADACL2, WFDC5, SERPINB7, CRCT1, SPRR2G, LCE1A, GJB4, IL37, LCE2C, LCE1B, MT4, LCE1D, SPRR1B, CALML3, KPLCE, SOX21, LCE1C, KPRP, ACER1, SPRR2D, KLK5, SERPINB2, LGALS7B, LCE1E, KLK7, LCE2D, POF1B, PSAPL1, LCE6A, KRTDAP, KRT10, CALML5, NEU2, LCE2B, DAPL1, SPRR2E, SERPINA12

Column: Table_1.XLSX-Sheet7-LCE1C_correlated_genes
Caption: Type II IFN response. The gene sets representing these immune signatures are listed in **Supplementary material S1**  Click here for additional data file
Genes (50): LIPK, THEM5, LCE1D, SLURP1, WFDC12, KLK5, SPRR1B, SPRR2G, PRSS3, GJB3, LCE5A, KPRP, LCE1E, GJB4, SPRR1A, KPLCE, LCE1A, LIPM, IL36RN, SERPINA12, LCE2C, SERPINB7, KRTDAP, LCE6A, CLEC2A, KRT10, NLRP10, WFDC5, SOX21, LY6G6C, PSAPL1, GPR87, LGALS7B, ACER1, CALML5, CNFN, LCE2B, IL37, LCE1B, DAPL1, LGALS7, AADACL2, CALML3, GGT6, SERPINB5, POF1B, SPRR2E, KLK7, LCE2D, CRCT1
